Source: Rummagene, which extracts columns of genes from supplementary tables. Genes are given as human symbols even where the study used another organism, and not in the table's order.

Genes (11): SPON1, EDA2R, SPP1, TNFRSF11B, ADGRG1, CHI3L1, BCAN, PI3, CDCP1, HPGDS, GDF15
Column: 12916_2025_4255_MOESM1_ESM.docx-10-Category

Paper: PMC12329939
